Source: Rummagene, which extracts columns of genes from supplementary tables. Genes are given as human symbols even where the study used another organism, and not in the table's order.

Genes (7): ACKR2 CENPX DIO2 DIO3 MAB21L3 UBA7 USE1
Column: fpsyg-13-952524.nxml--Number
Caption: D1, D2, and D12. The general demographic data of the interviewees are shown in **Table 2**  General demographic data of the interviewees (N = 12)D1D2D3D4D5D6D7D8D9D10D11D12

Paper: PMC9478748
